Source: Rummagene, which extracts columns of genes from supplementary tables. Genes are given as human symbols even where the study used another organism, and not in the table's order.

Genes (2250): U2SURP, THEM6, SDHB, ANKRD28, MCCC2, MROH1, TOR3A, SLC30A7, ARMCX3, SNRNP70, SLC20A2, ATL3, BLM, RTRAF, DEK, YWHAB, UBE2L6, RPL37, MAT2A, GXYLT1, RABGAP1, ATP6V1C1, LACRT, VWA8, EIF3K, PTPN11, VEZT, RAB2A, MTDH, CERS2, EBP, GBE1, TEX264, TRABD, RPS4X, EEF1A2, WDR11, FARSA, MAD2L1, WDR1, PTPN1, AP1M1, FAF1, WFS1, LPP, FITM2, TXLNA, SLC25A15, SF3B2, HDAC6, TMEM87A, RPTOR, MTHFD1L, CNN3, FUS, SEC63, LPCAT1, ANP32B, HNRNPR, FANCI, CD63, KIAA2013, MTX2, SUCLG2, XPO4, AHNAK, MON2, FAM91A1, QSOX2, ELOVL1, LBR, FAM20B, WASHC5, MACROH2A1, COX4I1, DNTTIP2, SEPTIN9, ELOVL5, METTL13, SLC30A5, RAB24, PSMD8, AIMP1, NDUFAF4, HNRNPA2B1, PRDX6, NUDCD1, RHBDD2, CUL5, MRPS15, STK39, SETX, PSMB9, EXOC5, SEC23A, RAB7A, NIT1, DNAJC7, TSLIG3B, MAPK1, FAR1, STAU2, DDX46, DDX18, MTX1, GUSB, BLTP3A, SLC38A2, PEX1, MKKS, LAP3, EIF4E, VAT1, GADL1, MT-CO2, PSMA1, RTKN, ABCA3, PSMC6, PACSIN2, SRM, SLC33A1, OXER1, RINT1, NHERF1, ITGA1, FADS1, SLC5A6, SNAP23, PUS1, DARS2, STRAP, ERP44, SLC30A6, TMED9, COX7B, MRC2, AP1B1, COA3, TRIM4, PRKDC, CHD4, WARS1, ATP5ME, TJP1, ENAH, SLC75A1, ACSF3, JUP, PRKCSH, MRPS2, TMEM33, BTAF1, LGALS3BP, ITGA5, NLGN4Y, FKBP10, GATAD2B, GAPVD1, IQGAP1, DHCR7, AHCY, TMEM161A, HEBP1, HMGB1, DYM, LIMA1, ERGIC1, TMEM135, NUDC, CCDC51, ALDH1L2, PARP1, AFG3L2, COG5, PTGR1, RSAD1, NIPSNAP2, UBA1, LGALS1, UBE3A, MLEC, SRP14, NDUFA6, ITM2C, MOGS, SNRPC, CORO1C, TTC7B, RPS5, BCAM, LRPAP1, FEN1, GEMIN5, SEL1L, PARL, HSD17B12, SLC25A3, MMGT1, CYP51A1, RAF1, TUBG1, PYM1, CCDC167, PXMP2, COG1, TIMM23, UTP6, AAAS, NRM, GOT2, HADHA, STOM, ERC1, NUP107, PEPD, GPAA1, FLOT2, LMAN2, CUL3, HEATR3, ATP5MK, PCBD1, CLCN7, RUSF1, ERLIN1, VARS1, PELO, COX7A2L, DNAJA2, SARS2, NEU1, DDX19B, OBSCN, PARP14, FIP1L1, CPSF7, SRRT, SFXN4, RCC1, NDUFAF3, ETF1, VAC14, TUBGCP5, CYB5R1, NEO1, HTATSF1, SEC22B, LETM1, KHSRP, EIF3H, SEC61B, GPS1, B2M, PSMA4, TTC1, LAMP1, SLC25A17, ZC3HAV1L, PSMB1, SOD1, HACL2, COLGALT1, SSR3, TALDO1, DYNC1LI2, AHSA1, DNAJC8, SAMD8, UBFD1, ARHGEF40, RAB3D, PCID2, NDUFS4, EIF3F, UBA2, VPS13D, TFG, EXOC6, RTF1, TUBGCP6, RASGRP3, TUBGCP4, RANBP3, PARN, SPNS1, SLC12A4, IPO13, LASP1, NIPA2, HYOU1, NUCB1, TFRC, EIF2S2, NDUFB8, SERINC3, SRSF5, ACADVL, SNRPB2, RPS29, YTHDF2, PFDN2, ABCB8, HACE1, LRBA, LRTM3, SLC35E1, GNB1, TTF2, RPL26, CISD1, CYBC1, SLC38A1, H2AC21, EIF4G2, RBM12, RPS13, CDIPT, DLAT, POLD1, MFSD1, EFTUD2, CSDE1, BABAM1, CIAPIN1, PDE3B, MTA2, PRPF19, CYCS, ARL5B, PREB, JPT1, MIMS1, YWHAH, VPS29, SMU1, RFC2, HEATR6, MUC16, UFD1, TRMT10C, RSU1, GOSR1, FIG4, IARS2, WRNIP1, NOP2, DDX5, NAA16, MANF, NFKB2, IPO8, MTCH2, RFC4, TBCA, GPKOW, GOLM1, ACTR2, SRD5A3, PIGT, PPID, VTN, MRPL11, PRMT1, CAD, UBE2V2, TIMM50, VKORC1L1, IDH2, ATP2A2, RER1, TMEM179B, SKIC3, FASTKD5, ORMDL1, LMAN2L, CDC5L, TEX10, PUM2, MYO7A, PIGS, FUBP1, BET1L, PHPT1, ZMPSTE24, HNRNPA0, RPS7, ZC3HAV1, EIF3B, SRSF6, PSAP, EIF3D, CAPN2, GNA11, PSMA2, MRPS27, INTS8, CKAP5, GTF3C3, PRDX4, RAB4A, MPV17, IFITM2, EZR, PFKL, PAPSS1, RPL38, SRP54, STK26, GNG5, CCAR1, ABHD14B, SLC2A1, SNCG, SEC13, CCDC47, CSNK2A1, PSMB3, TAF9, EML4, AASDHPPT, GK5, TSNAX, NLRP2, IPO9, PNN, CLCC1, GCDH, PPME1, UQCRB, PDAP1, ALG5, PLXNB2, NMRAL1, HNRNPL, HSP90B1, TAP2, PSMB2, RFC5, TM9SF4, SLC25A21, LARS2, EXOC3, FSCN1, HNRNPC, HSP90AA1, TRIP13, SMCHD1, PSMC5, UQCRH, FANCA, CIAO1, SCCPDH, PSMD4, VCP, THBS3, SPG7, DDX50, USE1, HDAC1, CDK1, TIMM21, TM9SF3, DST, G6PC3, POMP, ARL6IP5, ATP13A3, NUP188, WDR6, EI24, IARS1, PRKAA1, ZNF598, LRRC59, ATP6V1H, NUP58, MARCKSL1, NT5C3A, FNDC3A, FAM3C, RPAP1, SF3A3, ALYREF, TBX2, CSNK2B, EDC4, RNF213, PELP1, PSMD7, ADGRV1, NFS1, SGPL1, APP, XPO6, C1orf198, SFXN1, INTS3, EDEM3, SRP72, PDXDC1, COPA, NIPA1, NPM1, GLUD1, ATP5IF1, MAP3K20, CYFIP1, RMDN3, RABL3, APOB, AP3D1, DTYMK, ARPC3, RAP2C, JAM3, SRI, GJA1, MICOS13, RPL27, RPL11, GPT2, TMEM160, DOCK1, ACBD3, ESD, CUX1, GNL3L, EMD, GIGYF2, NAE1, EIF4G3, STMN1, DNAJC30, DRC9, NAMPT, LRPPRC, VPS50, CDS2, SFPQ, TMED4, LNPK, PHB2, SUPT16H, KARS1, NUCKS1, RRM1, HTT, RPL12, ENO2, NAT10, TAP1, DDX21, CACYBP, ANXA5, TGOLN2, TMEM141, SEC23IP, TCP11L1, FDXR, DMXL1, POGLUT1, EMC6, PSMD6, KDSR, TMX1, METAP2, RNPEP, NDUFAF2, TMOD3, CLPTM1, RETSAT, DCAF8, CUL4A, MRPL22, CRABP2, NAA25, APOL2, RAB3A, CUL1, GALC, CD47, HACD2, PEBP1, HEXB, TRRAP, NDUFV1, COL6A3, APEH, CORO1B, MCPH1, IGF2BP1, FRYL, STX4, DCTN2, EIF2S3, SLC3A2, USO1, OPA1, SNU13, GNAS, TMEM70, PPP4R3A, RAB14, LSM3, EIF5B, DDT, PRMT5, URB2, GBA1, FIS1, TAPT1, HLA-E, TUBA4A, UBR1, CASP14, TXNDC17, RPA2, ALDOC, SHMT2, ERO1A, SLC25A11, EEF2, CFDP1, CERS5, LMNA, SYNGR2, EWSR1, ATAD3A, MTPN, SH3BGRL3, CORO7-PAM16, ATL2, GNAI3, SMC1A, RPL23, DNAH8, KPNB1, HSD17B10, MEST, GDE1, NOB1, MPV17L2, OXSR1, NEMP1, NUCB2, ABCB6, SERPINB3, RPS27A, MAGOHB, SYNE1, ABI2, FNBP4, ELOB, DDX27, TBC1D15, PDS5A, PDCD6IP, VDAC2, TMX3, DNAJB1, RTTN, MYL12B, KIF15, ACTN3, HAT1, WDR26, DDX1, SCRN1, FAF2, NUP85, UQCRFS1, GSTK1, SLC25A1, ATP5MJ, UPF1, TMA16, AKR1B1, RPS27L, RAB9A, DMD, SCD, ME2, NDUFS3, S100A4, XPOT, RRM2B, CTBP2, SMARCE1, BUB3, PFAS, RELA, IST1, DDX20, ERG28, SSR4, PTBP1, AUP1, PGP, HEATR1, NEDD8, XPO1, ACTR3, RPN1, PCK2, SPTBN1, CDC45, ITPRIPL2, POLDIP2, NCAPG, GEMIN4, RCN2, RRM2, PPP6C, SLC5A3, CEBPZ, DNAJC16, DNPEP, TAGLN, SLC25A5, COQ8A, MYO1B, DSG1, KIF1B, CPSF1, SNX27, EEA1, POLD3, CSE1L, SAR1A, ANKRD17, NDUFV2, PPP6R2, NDUFB5, MRPS18A, CAND1, FLG2, RPL24, SPEN, MCM4, SLC7A1, NUCLEOLIN, NAA38, NUP93, SDAD1, TSC2, ASPM, PHF5A, MYH7B, TMEM126A, TANGO6, CLIC4, TLE5, CSTB, IMPA2, CNN2, TMEM41A, UBIAD1, CAPRIN1, MYO9B, BZW2, CLPTM1L, PSAT1, PRPSAP2, C18orf32, SLC26A6, TMEM106B, CARM1, LAMC1, DNAH6, RHOT2, RTN3, ZBTB2, UBXN1, NCKAP1, PEX14, SRP9, CPD, IDH3B, BCAP31, FKBP1A, ASMTL, CD70, ERMP1, EIF3G, PLEC, TRIP6, LRP1, TELO2, LGMN, FN1, PSMC1, PRPF8, WDR82, PRKACA, USP9X, HCFC1, MARCHF6, DNAJB11, CDV3, NCAPH, TUBGCP3, MRPL37, RB1, MTAP, CCT8, G3BP1, TOMM40, IDE, DCK, MYBBP1A, ACAD8, PYGM, TOR1AIP2, AZGP1, MGAT1, USP24, TARBP1, ABCD1, DDX6, MRPL24, OGA, ELP1, SARAF, WDR59, NDUFS2, PYCR2, CKB, EDF1, DDOST, TSPO, TMEM63B, MRPS7, ISG15, NDUFC2, WDR55, CALR, SRSF3, RHOT1, TRIM25, CDC73, EPM2A, UCK2, RAB5C, SAMHD1, S100A8, GNPDA1, CCDC88A, IGF2BP3, TMEM177, RPS9, MCUR1, SCAMP1, LIN28A, FLNA, HNRNPUL2, FDFT1, INTS11, COPS6, SLC39A14, P4HA2, ATP1B3, TSPAN3, HSPA9, CDC16, CYP1B1, ACTR1B, PLA2G6, PI15, HSPB1, ELMOD2, NDUFB3, RPS16, NONO, HAGH, LMNB1, DRG1, HIGD2A, PAIP1, CFL1, PHB1, GALK1, LSM14A, COQ8B, PAFAH1B1, CHCHD3, CTTN, BZW1, DOP1B, MCM2, PNP, PGAM1, TBCE, TUFM, UQCRC2, SSB, FASTKD2, RPS21, RUVBL2, GLT8D1, COG8, BRAT1, ARHGAP1, INTS7, GOLGA3, WAPL, USP7, ABCF2, IQGAP3, FASN, UBA3, ALDH9A1, SNX5, VAPA, DEGS1, NCLN, RASGRP2, ATM, MTMR3, ARF5, TGM3, LPGAT1, RALY, ABCB7, DPYD, ATP6V1B2, SF3B1, LONP1, APMAP, CYB5D2, ALG8, INTS4, NSUN5, RIMOC1, PIGU, RRAS, RAB11B, ADRM1, INTS2, VKORC1, C17orf75, SNRPD2, FTH1, AHCYL1, CHCHD6, ANAPC1, S100A13, NARS1, H1-2, HSP90AB1, ADPGK, RRP12, SLC25A35, EPHA2, CFL2, SLC1A5, MRPL3, PDPR, HNRNPH2, TMEM43, ATR, SORT1, GGCX, LARS1, CRK, NIT2, BIRC6, HK1, CCDC127, IVD, ARL1, SPTAN1, YARS1, UQCRC1, TPM4, TWF2, SLC7A5, SURF4, GLG1, BAG2, PSME2, STOML2, TMED1, LPCAT3, SLC16A1, SLC18B1, ERAP1, SUMO1, PPTC7, STARD3NL, LYZ, IGF2BP2, GCN1, ENO3, NUP54, HAX1, SLC38A7, VDAC1, S100A11, OAS2, KIF1A, SEC23B, ERP29, MTOR, SARM1, RABGEF1, ALDH7A1, EARS2, SERPINB12, HSPE1, ACAD10, ARCN1, ALDH3A2, PVR, CALU, PPP2R2A, RPL15, COX5B, NUMA1, ENY2, HSD17B7, SCYL1, WDR36, CISD2, KIF5B, CAT, EMC1, SLC43A1, NDUFS6, PDK1, CRYZ, GPX8, ABHD17B, TTN, UBA6, COPG1, RPS28, GSN, PFN1, MRPL50, KIF21A, COG7, DNAH7, CDC37, ERLIN2, SCAMP3, TOE1, ATP5F1A, PEF1, CRKL, UQCRQ, APRT, PLPBP, ARFIP1, ORC5, UBE3C, EIF1AY, EEF1G, DCTPP1, PDHB, SPTLC1, SLC25A4, RCN1, THRAP3, MAP2K2, PANK4, SAMM50, CLTC, TSFM, FKBP3, BPNT2, LMF2, CCT6A, AGPAT4, XPO7, GGH, ACADM, STT3B, OLA1, NUP37, NT5DC2, ECI1, SCAMP4, PA2G4, SRSF2, CALD1, PTRH2, PPA1, GLB1L2, PEX3, DYNC1LI1, SSBP1, ADSS2, NPTN, GHITM, DYNC1I2, COX5A, SGTA, SDF4, PFKP, EIF5, MYH10, PCCB, TOMM5, SRPRB, ELAVL1, S100A9, DFFA, FN3KRP, PLD3, HLTF, ADAR, PSMB5, GDAP1, PSMD2, NCAPG2, HSPA4L, ACTN4, MRPS26, LMNB2, TXNDC12, HNRNPH3, NPC1, DHODH, SLC7A2, ENSA, RABAC1, TOMM20, RBMX, EPRS1, P3H1, MSH6, PTGES3, RPL18A, SPCS3, GBF1, CIP2A, ANAPC7, IMPDH2, MTREX, HNRNPM, CNTNAP1, NAA15, DBN1, UBE2M, ASNS, HUWE1, SRP68, AK2, YIF1B, NDUFS1, DNAJB2, MARVELD1, NDUFB10, RPS15, GAPDH, CLTA, KIF11, COG6, RECQL, SACM1L, RAB3GAP2, AACS, ERCC2, LIG1, YES1, HGS, PI4K2A, GYG1, ICMT, TMEM41B, BLMH, UGDH, EXOC2, PSMA3, PTK7, PARS2, SPAG5, CS, HM13, CYRIB, ATP13A1, ACAD9, PKN2, UACA, CSTF2, ECHS1, CDC23, DAG1, GRPEL1, FOXRED1, PREP, NDUFA1, HIBCH, RFC3, HSDL1, ZC3H15, CDC42BPB, MCMBP, PACC1, LDLR, CCAR2, GPR180, MED23, EPHA7, ARMC9, CNTN1, DYNC1H1, ACIN1, NDUFA9, CDSN, CASP3, COX6C, SLC2A3, URB1, ARFGEF1, TXNL1, AKAP8L, IPO5, PKM, ATP5MG, SERINC1, CMTM4, PYGL, NBAS, CLASP2, ALG1, CA14, PIGK, PGM1, OMA1, SND1, PTGES2, RAB3GAP1, EPB41, OTUB1, DSTN, TP53BP1, ZZEF1, DCPS, TMPO, RAD23B, PNPT1, SNRNP40, VWA7, PSMA7, UBTF, SLC25A40, USP10, EHBP1L1, HSPA14, USP5, CENPE, G6PD, RAB1B, RANBP1, ICAM5, SLC29A1, PEX11B, ATP5F1C, FLNC, TKT, SUGT1, TMED2, PPM1G, MYDGF, H1-4, TRMT112, RANGAP1, AGPS, XRN2, SLC16A3, ANXA7, RARS2, CNOT12, DYNLL1, DDB1, ARHGDIA, YIPF5, ATP5PF, PAFAH1B2, DHRS7, P4HB, OSBPL8, DICER1, GDI2, WDHD1, SCARB1, TRPM4, MYH9, PSMD3, DNAJB12, B3GALT6, MDH2, TMEM109, CCT5, TBL2, DHRS13, PGD, PMPCB, TXNRD2, ACOT7, PAICS, ZDHHC17, SOAT1, PSMA5, SF3A2, NQO1, RAB34, KANK2, SWAP70, LPCAT4, SMC4, ZFYVE26, GTPBP4, NPEPPS, BST2, TBL3, NSUN2, BAX, NSDHL, MTHFD1, HSPA8, ABHD15, SHMT1, PFKM, CBS, PSMG1, CLIC1, DNMT1, MVD, WDR77, FANCG, NCCRP1, GSS, PXMP4, DDX52, ANXA1, HDHD5, TFB2M, AHNAK2, MPDZ, TCP1, ANXA11, XRCC5, DAGLB, COX15, NDUFA10, COPS3, MSH2, FAM162A, GSR, NES, SRSF7, RPS2, DNM2, MRPL58, SH3GLB2, ALG10, MTHFD2, TOMM70, GSPT1, NEMF, MAK16, ATP6V1A, HSPA13, UBR5, DDX42, PTDSS2, SUN1, PPIA, DNAH5, NUP210, SAAL1, PITPNA, MRPS6, MTPAP, ODR4, CHORDC1, DNAJA3, HMOX2, RNH1, EIF2B5, PDCD10, MOV10, TXNRD1, FADS2, FASTKD4, PTPA, RNF5, TMED10, DDX23, SCRIB, ILK, HSPD1, PLS3, PCYT1A, HSBP1, UBXN4, DAD1, SPTLC2, WDR75, CKAP4, GPRASP1, BSG, ALDOA, ZW10, ARL8B, GALNT2, ITGB1, SGPP1, RCC2, TTC27, TMUB1, RAB10, GPAT4, INSR, TM7SF2, PI4KA, RANBP17, ORC3, VASP, CPOX, CARS1, STX5, PFDN5, ERGIC2, SEC61A1, HSPA4, CERS6, EIF4A1, GGCT, RAB33B, DDX3X, RPIA, PBDC1, L2HGDH, GOLGB1, PRPS1, PSMC2, SRSF9, GALNT4, BUB1B, INTS5, LCLAT1, HSD17B11, ACOX1, TBCD, PSMD11, NDUFS8, ACAA2, TPP2, PEX13, POLR2A, UCHL1, RPLP0, MLST8, ECI2, NDUFB4, POR, SLC25A33, UBE2N, OAT, PDCD5, ILF2, SRPRA, YBX3, RAB18, ARG1, SORD, SBSN, PPP6R1, TIMMDC1, KPNA2, CAPN1, DOCK7, WDR18, AIMP2, AAMP, GLMN, PGAM5, FAM120A, REEP5, SNRPD1, CMBL, CTDNEP1, NOTCH3, GRHPR, SLC6A9, CSTA, ATP6V0D1, CROCC, TTC28, OSBPL3, NDUFB6, NMT1, RPL17, GOLIM4, ARAF, BAG3, LIN7C, HK2, GART, RPL22, PIGN, SLC25A24, FKBP4, SLC25A13, DCD, TOR1AIP1, PSME3, RARS1, PFDN4, MSRB3, PAFAH1B3, TLN1, DPM1, FH, STX6, PIK3R4, DHCR24, NIPSNAP1, RNF17, PPIB, EPPK1, STXBP3, DSC1, SNRPA1, YBX1, VIM, MBLAC2, TMPPE, NDUFAF1, GOLGA7, SEC62, TM9SF2, RPLP2, COL1A1, CLN6, PFDN1, POMK, CCDC90B, DAZAP1, DNAJC19, MDN1, RRAS2, SCAMP2, YIPF4, GNG12, NDC1, ALG3, MCM7, EIF3I, TIMM10, PPP2CB, UBAC2, PIGG, SLC4A2, ACAT2, API5, RPS10, POLR2H, ESYT2, MAN2A1, RAC1, ETFA, EIF6, NAT14, VMP1, EIF2S1, ENDOD1, UBE2Z, MIF, LTN1, NFU1, BRDT, RPA1, ABCD3, HDLBP, RBX1, PSMD13, STK11IP, ABCC4, CNDP2, CIT, SUPT5H, ACTA2, CTSD, NUDT5, HSDL2, DHX30, DNPH1, COX6B1, CCDC124, C1QBP, NUP133, DPYSL2, ANXA2, NUP62, HPRT1, UBE2K, SLC25A32, LYN, CBX3, MYL6, GET3, SYNGR3, MGA, TIMM29, ASAH1, SEC16A, SSRP1, ACAT1, TRAP1, NQO2, SAP18, SIGMAR1, RBPMS, TPM2, INPPL1, HDGF, EIF3J, TIMM17A, CCT7, GSTP1, TMEM214, REEP4, CAPZA2, ZWILCH, GFPT1, SLC35C1, MYO19, PPP5C, XXYLT1, ABHD12, YTHDF3, FOCAD, RDH11, RPL30, PCOLCE, RPL8, USP14, ETFB, PGK1, TIPRL, SERPINH1, IPO7, GET1, CCT4, ZDHHC21, VLDLR, TMEM205, GRB2, PDLIM7, SLC20A1, GPD2, SLC12A2, TPP1, AGK, EIF3E, ACADSB, NENF, SLC39A7, LSM12, PRKAR1A, TIGAR, MAPRE1, UQCR10, KHDRBS1, DNAJC10, UBAP2, RAB13, PSMG2, PRPF40A, EIF4A3, RPS19, SLIRP, DUT, ALDH18A1, MCM6, EIF3A, AGPAT2, GFM1, NDUFB9, GMPS, CCT3, BLVRB, SF3B3, DARS1, XRCC6, STAT1, PSMD12, RPS25, VPS35, PRPF6, FKBP9, CBFB, PLGRKT, MFN2, TMEM11, RTCB, PSPH, RALA, SRSF1, EIF5A, TPD52, SET, PPAT, RUVBL1, PRXL2A, SAE1, ARFGEF3, MRPS30, HNRNPUL1, GALNT12, TOMM6, RDH10, TBC1D9B, COX7C, MAP1B, QPCTL, ABHD16A, GSTO1, ABCF1, SERPINB6, RAB5A, PSMD9, DDR2, DPP3, NRDC, ECH1, MAP2K7, ATXN2L, ALDH1B1, TLCD4, ITPRIP, USP34, PSMB7, RAB6B, DHX15, FKBP5, PPIF, TRIM28, DDX17, HMCN1, NT5C2, EMC2, HNRNPF, SUN2, LAMB2, CAND2, ISYNA1, PSIP1, SF1, ATP5PB, TBC1D5, BTF3L4, ADSL, TUBB6, PRDX2, MCOLN1, YKT6, CTPS1, PGRMC1, STX18, NNT, SLC25A22, ANXA4, DDRGK1, EBNA1BP2, PABPC1, CPNE3, GPI, MT-CYB, PSMC3, RPS15A, VPS35L, FANCD2, OCIAD1, NSF, CARD19, SUCLG1, HMGB2, NCSTN, TTLL12, KTN1, PCBP1, HMOX1, H2BC14, DIMT1, STT3A, PFN2, PRAF2, RAB1A, PTGFRN, FECH, AARS2, CHST14, ATP5F1B, WDFY1, MSN, DHX9, AKAP9, ROS1, ATP1A1, AGL, SF3A1, ZMYM2, GLDC, PPP2R1A, UFC1, TMEM165, AKR1A1, AP2A1, IGFN1, PSMD1, GHDC, FARSB, SYNE2, CLPX, ENO1, GLRX3, SMAD4, LRRC40, KEAP1, PSPC1, HSPH1, EXOC4, HSPA5, FIRRM, CCDC50, ABCG2, MRI1, SMC2, TUBA1C, SMC3, YWHAE, ARL6IP1, ATP6V1E1, ACACA, TCEA1, PGLS, CALML3, SNRNP200, HMGB3, LYPLA2, H2BC26, FDPS, FUBP3, HRNR, EEF1E1, BANF1, DCAF7, SPRY1, FABP5, RPL37A, TBCB, MBTPS2, FXR1, PMPCA, ATIC, NCAM1, CYB5R3, STIP1, MED1, MRPL17, MIA3, PRRC2C, RHOA, FBL, MIEF1, CTSA, PTGR2, CNBP, FERMT2, UGGT1, EPHX1, TTI1, RPS12, AARS1, GNS, MAN1B1, LAS1L, LYPLA1, ZMYM3, ATP5PD, PARK7, IPO11, MAGED2, NUDT21, RPS3, TUBGCP2, CTSC, RFT1, CANX, EIF4H, ATG2A, PDHA1, TRPC4, CBX1, PEX16, NEFL, GALNT1, CLPP, IMPA1, NOC2L, IKBIP, RBFOX2, MRPL44, UBQLN4, MSH3, DPY30, XPR1, HCCS, VPS4A, RPL35A, KDM1A, DHX32, PPP1CB, MTX3, SMIM15, SV2A, NUP155, DENR, GAK, GLO1, SLC35F6, ECPAS, PPP1R7, REEP3, TIMM8B, CYB5B, RPL10A, AGPAT5, SUCLA2, ARFGEF2, RPL27A, LDHB, DNAAF5, MRPL38, HOOK3, TRAPPC3, DNAJA1, RAB35, NDUFA5, PHGDH, LRP6, PSMD5, EIF4EBP1, UMPS, EDC3, SMARCC2, RHEB, CHCHD2, FZD2, SMARCA5, COTL1, UBE2G2, PHKA1, CUL2, AP1G1, ATP5PO, TSN, MAT2B, ATAD3B, CHD1L, CRTAP, HNRNPA3, PFDN6, ESYT1, DAP3, HACD3, VCL, DNM1L, PTPRS, RAB27A, PSMC4, GTF2I, IPO4, GRSF1, NCAPD2, TMEM87B, CPNE8, UBE2L3, TES, MAGT1, RO60, FPGS, LEMD3, CALML5, DPM3, PDHX, MLF2, COPB1, COXFA4, MCU, TYK2, DYNC2H1, LARP4B, ERGIC3, ANAPC5, YME1L1, TOP1, LTA4H, HGF, AIFM1, IDH3A, NCDN, POLR2E, MICOS10, PRDX3, BAG6, SBDS, PMM2, COPS4, RACK1, CSTF1, RAB8A, CMTM3, SNRPA, MCM5, NPR3, UBE2Q1, KDELR2, FHL3, MUL1, STAT3, RAB5B, MBOAT7, RPL4, NLN, ZDHHC13, LARP1, HPCAL1, EIF2AK2, YWHAQ, SLK, TMEM147, B3GAT3, DERL1, RPL14, RTCA, GLT8D2, UNC45A, RAB8B, THOC2, PGRMC2, PDIA3, PYGB, NASP, SNF8, RAB21, RBM3, CDC123, DIABLO, RAB39B, CEP290, HECTD1, NUP160, DUSP12, GLOD4, WDR3, ACOT9, NUP205, RPS14, DCUN1D5, POLR2B, STAB1, SMIM20, SUB1, DNAH11, CLINT1, NUDT3, HDGFL2, MRPS23, ACO2, CPT2, DHX29, RDH14, RPS11, ELP3, NDUFB7, SLC25A12, RABGGTB, TARS1, TRAPPC5, LRRC47, MCM3, CAPZB, EXTL3, RIF1, HADHB, PSMB4, TLN2, ABCE1, CHEK1, U2AF2, RFC1, XPO5, PLOD1, GOT1, YIPF6, VAPB, RDH13, LSM6, PPL, PRDX1, KLC2, TMED3, CCT2, CNP, LMAN1, NDUFA3, DCP1A, IGF2R, MYL9, WBP2, ARF4, DNAH3, ACSL3, SYVN1, TPM3, ARPC5L, SLC27A4, DNAJC13, IFIT3, GNPAT, DHRS7B, EXOC1, SCO1, BRI3BP, PDIA4, PSME1, CMTM6, PCYOX1, FSIP2, TRANK1, ITGAV, NDUFA2, EPG5, COG3, FLVCR1, MPST, PTDSS1, PRPF39, ATP5F1D, IDH3G, HMGA2, DERL2, SEC11A, EIF3M, TNPO1, VPS52, CTSB, QPRT, FLNB, KNTC1, RHOG, RANBP2, SRPK2, PTCD3, COPB2, SPG11, THOP1, ARPC2, ELOC, STRA6, CDC34, TCERG1, DLG1, YIF1A, ATAD1, EIF2A, FHOD1, MAP2K6, YWHAG, PLAA, CAPNS1, TARDBP, PBK, CYSTM1, S100A7, NEK7, M6PR, SPART, COG2, DGKE, CYC1, SLC30A9, TMEM184B, P3H4, TIMM17B, CELF1, SCARB2, POMT1, UBE2D2, ALDH2, TAPBP, PSMB6, TIMM44, GNAI2, TMEM168, TXN, TPR, ACOX3, RUFY1, TMED7, ATP9B, SRRM2, VDAC3, FLG, TMEM63A, DNAJB14, DSP, PLOD3, TTK, PSMD10, SLC35B2, PITPNB, MAP2K1, NDUFA8, TRAM1, ARMH3, PSMD14, LCN1, IDH1, ELMO2, SLC7A6, SNX1, DPYSL4, FUT8, UTP20, RTL8A, RPS6KC1, SERBP1, HNRNPU, TRMT2A, NCAPD3, TUBB4B, KIRREL1, HINT1, PNPLA6, MYO1C, AGPAT1, STAG1, SSR2, H1-5, HMGCL, HNRNPDL, ST13
Column: srep42728-s4.xls-Chemoproteomics_data-GENE_NAME
Caption: Supplementary Table S3

Paper: PMC5311948
